Paper: PMC7782543
Source: Rummagene, which extracts columns of genes from supplementary tables. Genes are given as human symbols even where the study used another organism, and not in the table's order.

Column: 42003_2020_1549_MOESM4_ESM.xlsx-Fig_1-Fig_1b
Caption: Supplementary Data 2
Genes (8): SYP, CHGB, NKX3-1, KLK3, ZBTB46, SPDEF, ENO2, CHGA

Column: 42003_2020_1549_MOESM4_ESM.xlsx-Fig_1-Fig_1d
Caption: Supplementary Data 2
Genes (6): ZBTB46, ENO2, CHGB, CHGA, NGF, SYP

Column: 42003_2020_1549_MOESM4_ESM.xlsx-Fig_5-Fig_5b; 42003_2020_1549_MOESM4_ESM.xlsx-Fig_5-Fig_5c
Caption: Supplementary Data 2
Genes (11): TLX1, DPYSL5, NGF, SYP, KIF18B, CPLX2, CHRM4, LHFPL5, C2CD4C, CDHR2, H3-4
